Paper: PMC11681841
Source: Rummagene, which extracts columns of genes from supplementary tables. Genes are given as human symbols even where the study used another organism, and not in the table's order.

Column: PCMR-38-0-s002.xlsx-Table_S2-Gene
Genes (198): ABCA4, ABL1, ACD, AFF1, AKAP9, ALK, AMER1, APC, ARHGAP26, ARHGEF12, ARID1A, ASXL1, ATIC, ATM, ATR, ATRX, AXIN2, BAP1, BARD1, BCL10, BCL11B, BCR, BIRC3, BMP4, BRCA1, BRCA2, BRIP1, BUB1B, CANT1, CARD11, CASP10, CBFA2T3, CBL, CBLC, CCNB1IP1, CCND1, CCND2, CD274, CDK12, CDKN1A, CEBPA, CHEK2, CIC, CIITA, CLP1, CREBBP, DAXX, DDX5, DIP2B, EBF1, ELANE, EP300, EPCAM, ERBB2, ERCC1, ERCC2, ERCC3, ERCC5, EZR, FANCA, FANCB, FANCD2, FANCE, FANCG, FANCI, FANCL, FANCM, FAP, FBXO11, FBXW7, FGFR2, FGFR3, FLT3, FOXO4, FOXP1, FUBP1, GAR1, GATA2, GNA11, GNAQ, GNAS, H3-3A, HAX1, HOXA13, IDH2, IGF2R, IL6ST, IL7R, ITK, JAK2, JAK3, KAT6B, KDM5A, KDM6A, KDR, KLK2, KMT2A, KMT2C, KMT2D, KRAS, KTN1, LAMA5, LCP1, LIFR, LRIG3, MAF, MBD4, MED12, MET, MFN2, MITF, MLH1, MN1, MNX1, MSH6, MSN, MUC1, MUTYH, MYC, MYCN, NACA, NAF1, NBN, NCOA1, NCOA2, NF1, NFE2L2, NIN, NOTCH1, NOTCH2, NPAT, NTHL1, NTRK1, NTRK3, NUMA1, NUP214, OCA2, OTX2, PALB2, PALLD, PDGFRB, PER1, PINK1, PML, PMS1, PMS2, POLD1, POLD3, POLE, POT1, PPARG, PRCC, PTCH1, RAD50, RAD51D, RAG1, RALGDS, RECQL4, RET, RINT1, ROS1, RPL11, RTEL1, RUNX1, SCN9A, SDC4, SDHA, SETD2, SH2D1A, SLC34A2, SLC45A2, SLCO2A1, SMAD4, SMAD7, SMARCA4, SPRED1, STK11, STN1, SUFU, TCF12, TERF1, TERT, TET2, TGFBR1, TINF2, TMPRSS2, TP53, TRIM24, TSC1, TSC2, TSHR, TYR, VTI1A, WRAP53, WRN, XPA, ZBTB16, ZNF331

Column: PCMR-38-0-s003.xlsx-Table3S-Gene_Symbol
Genes (415): ABCA4, ABCD1, ABI1, ABL1, ABL2, ABRAXAS1, ACD, AFF1, AKAP9, AKT1, AKT2, ALDH2, ALK, AMER1, APC, ARHGAP26, ARHGEF12, ARID1A, ARID2, ARID5B, ASXL1, ATIC, ATM, ATR, ATRX, AXIN2, BAP1, BARD1, BCL10, BCL11A, BCL11B, BCR, BIRC3, BLM, BMP4, BMPR1A, BRAF, BRCA1, BRCA2, BRIP1, BTK, BUB1B, CAMTA1, CANT1, CARD11, CARS1, CASP10, CASP8, CBFA2T3, CBL, CBLB, CBLC, CCNB1IP1, CCND1, CCND2, CCND3, CCNE1, CD274, CD74, CD79A, CD79B, CDC25A, CDC73, CDH1, CDH11, CDK12, CDK4, CDK6, CDKN1A, CDKN1C, CDKN2A, CDKN2C, CDX2, CEBPA, CHEK2, CHN1, CIC, CIITA, CLP1, CNBP, CREB1, CREBBP, CRTC1, CTNNB1, CYLD, DAXX, DDB2, DDX5, DDX6, DEK, DICER1, DIP2B, DIS3L2, DKC1, DNMT3A, DUSP10, EBF1, EGFR, EIF3H, ELANE, ELK4, EP300, EPCAM, ERBB2, ERCC1, ERCC2, ERCC3, ERCC4, ERCC5, ETV6, EXT1, EXT2, EZH2, EZR, FANCA, FANCB, FANCC, FANCD2, FANCE, FANCF, FANCG, FANCI, FANCL, FANCM, FAP, FBXO11, FBXW7, FGFR1, FGFR2, FGFR3, FH, FHIT, FLCN, FLNA, FLT3, FOXL2, FOXO1, FOXO3, FOXO4, FOXP1, FUBP1, G6PC3, GAR1, GATA1, GATA2, GATA3, GNA11, GNAQ, GNAS, GPC3, GREM1, H3-3A, HAX1, HEY1, HOXA11, HOXA13, HOXB13, HRAS, IDH1, IDH2, IGF2R, IKZF1, IL2, IL21R, IL6ST, IL7R, IRF4, ITK, JAK1, JAK2, JAK3, JUN, KAT6A, KAT6B, KDM5A, KDM5C, KDM6A, KDR, KIT, KLF6, KLK2, KMT2A, KMT2C, KMT2D, KRAS, KTN1, LAMA5, LASP1, LCK, LCP1, LIFR, LRIG3, MAF, MAFB, MAML2, MAP2K1, MAP2K2, MAP2K4, MAX, MBD4, MDM2, MDM4, MECOM, MED12, MEN1, MET, MFN2, MITF, MLH1, MLLT6, MN1, MNX1, MPL, MRE11, MSH2, MSH6, MSI2, MSN, MTCP1, MUC1, MUTYH, MYB, MYC, MYCL, MYCN, MYD88, MYNN, NACA, NAF1, NBN, NCOA1, NCOA2, NCOA4, NDRG1, NF1, NF2, NFE2L2, NFKB2, NHP2, NIN, NKX2-1, NOP10, NOTCH1, NOTCH2, NPAT, NPM1, NR4A3, NRAS, NSD1, NTHL1, NTRK1, NTRK3, NUMA1, NUP214, NUP98, OCA2, OLIG2, OTX2, PALB2, PALLD, PAX5, PAX8, PBRM1, PCM1, PDCD1LG2, PDGFB, PDGFRA, PDGFRB, PER1, PHF6, PHOX2B, PIK3CA, PIK3R1, PIM1, PINK1, PMEL, PML, PMS1, PMS2, POLD1, POLD3, POLE, POT1, POU2AF1, POU2AF3, POU5F1, PPARG, PPM1D, PPP2R1A, PRCC, PRDM1, PRF1, PRKAR1A, PRRX1, PSIP1, PTCH1, PTEN, PTPN11, RAB27A, RAD50, RAD51B, RAD51C, RAD51D, RAF1, RAG1, RAG2, RALGDS, RAP1GDS1, RB1, RBM8A, RECQL4, REL, RET, RHBDF2, RHOH, RHPN2, RINT1, RMI2, ROS1, RPL11, RPL35A, RPL5, RPS17, RPS19, RPS20, RPS24, RPS7, RTEL1, RUNX1, SBDS, SCG5, SCN9A, SDC4, SDHA, SDHAF2, SDHB, SDHC, SDHD, SET, SETD2, SF3B1, SH2B3, SH2D1A, SHOC2, SHROOM2, SLC34A2, SLC45A2, SLCO2A1, SMAD4, SMAD7, SMAD9, SMARCA4, SMARCB1, SMC1A, SMO, SOCS1, SOS1, SOX2, SPRED1, SRGAP3, SRSF2, SRSF3, STK11, STN1, STX11, STXBP2, SUFU, SYK, TCF12, TCF7L1, TCF7L2, TERF1, TERF2, TERF2IP, TERT, TET1, TET2, TFE3, TFPT, TGFBR1, TGFBR2, THRAP3, TINF2, TMEM127, TMPRSS2, TNFAIP3, TNFRSF14, TNFRSF17, TOP1, TP53, TRIM24, TSC1, TSC2, TSHR, TYK2, TYR, U2AF1, UNC13D, VHL, VTI1A, WAS, WIF1, WRAP53, WRN, WT1, XPA, XPC, XPO1, XRCC2, XRCC3, XRCC6, YWHAE, ZBTB16, ZNF331, ZRSR2
